Paper: PMC8361843
Gene lists read by software from the paper's tables and supplementary files (Rummagene). Names were converted to human gene symbols, whatever the organism studied; row order is not kept.

Column: 13059_2021_Article_2447.nxml--Gene
Caption: From the human reference genome (hg38), we generated three genomic sequences, each modified at **1**  Known disease loci used for simulationHOXD13ATXN7HTTPPP2R2BATXN1HOXA13FXNCBLATXN2ATXN8ATXN3JPH3DMPKNOP56CSTBATXN10FMR1
Genes (17): FXN, JPH3, FMR1, ATXN10, DMPK, HOXD13, CBL, NOP56, ATXN8, HOXA13, ATXN7, ATXN1, CSTB, ATXN3, PPP2R2B, ATXN2, HTT
